Gene lists read by software from the paper's tables and supplementary files (Rummagene). Names were converted to human gene symbols, whatever the organism studied; row order is not kept.

Genes (29): ANKRD11 ASXL1 BCOR CALR CEBPA DHX9 DNMT3A EZH2 GATA2 IDH1 IDH2 ITIH3 JAK2 KIF20B MPL PTPRD ROBO1 ROBO2 RUNX1 SETBP1 SF3B1 SRSF2 STAG2 TET2 TP53 U2AF1 UPF3A WT1 ZRSR2
Column: Table_2.xlsx-Sheet1-Gene_refGene
Caption: were not involved in patient management. Mutational data underlying the study is available in **Table S2**  Somatic mutations of hypermutated genes in LR-MDS  Click here for additional data file

Genes (5): ANKRD11 ASXL1 BCOR CALR CEBPA
Column: Table_1.docx-0-29_gene_panel
Caption: was of adequate quality, following procedures as previously described. Twenty-nine-gene panel were listed in **Table S1**  Genes for targeted sequencing  Click here for additional data file

Genes (5): DHX9 DNMT3A EZH2 GATA2 IDH1
Column: Table_1.docx-0-29_gene_panel_1
Caption: was of adequate quality, following procedures as previously described. Twenty-nine-gene panel were listed in **Table S1**  Genes for targeted sequencing  Click here for additional data file

Genes (5): IDH2 ITIH3 JAK2 KIF20B MPL
Column: Table_1.docx-0-29_gene_panel_2
Caption: was of adequate quality, following procedures as previously described. Twenty-nine-gene panel were listed in **Table S1**  Genes for targeted sequencing  Click here for additional data file

Genes (5): PTPRD ROBO1 ROBO2 RUNX1 SETBP1
Column: Table_1.docx-0-29_gene_panel_3
Caption: was of adequate quality, following procedures as previously described. Twenty-nine-gene panel were listed in **Table S1**  Genes for targeted sequencing  Click here for additional data file

Genes (5): SF3B1 SRSF2 STAG2 TET2 TP53
Column: Table_1.docx-0-29_gene_panel_4
Caption: was of adequate quality, following procedures as previously described. Twenty-nine-gene panel were listed in **Table S1**  Genes for targeted sequencing  Click here for additional data file

Paper: PMC7839382
